Gene lists read by software from the paper's tables and supplementary files (Rummagene). Names were converted to human gene symbols, whatever the organism studied; row order is not kept.

Genes (1959): SPNS2, ARHGAP45, ATL1, SLC38A11, RNF25, SMYD5, SNX5, SLC25A16, PHAX, TAF12, APBB3, PEX5L, DCUN1D5, MBP, MITF, ADCK2, FBXO11, DCUN1D2, NDC1, TRMT61A, SLC25A37, TTBK1, SSU72, GFOD2, SMG5, MCAM, TBX1, RD3, GFI1B, EDA, PIGX, KCNS3, VAMP7, SKA3, MYSM1, DERL2, SWT1, IMPA1, SUSD3, GPT, COG3, LOXL4, THYN1, THOC3, MMP11, RCAN2, YIPF4, ADA, PARVB, LRRC4, FARP1, POLR1C, ERF, ELP4, RPRM, SNTB1, SOX6, PHF13, TEKT1, BEST3, MOB4, DCAF4, STIM1, SNX2, CENPN, TDRKH, COPA, NOS2, RSRP1, RAD18, TBC1D32, VASN, ACYP1, C1R, C5AR1, EFNB1, ITGAM, GUF1, GATA6, TIFA, HNRNPK, MAST3, TUBGCP6, WBP4, HIP1R, DMAC2L, TTC3, SUPT16H, MTUS1, LGR5, NCOA7, NMT1, EDN3, ACAA1, SASH1, RNLS, PALMD, RAB7A, DHRSX, FLCN, TBX3, MAPK8IP3, ACSM3, DPM2, CNST, NUAK2, SPRTN, LSM12, WEE1, TFRC, ANO5, MED23, EMC6, LIMK2, ADK, BANK1, CBR4, TRMT44, CUBN, GOPC, EHD3, MAML1, CNIH4, TEK, DHX36, SHE, TICRR, EIF3L, AIG1, FHOD1, TBCK, SESN2, KLF3, MYH4, BRAF, RPP30, FBXO6, MYPN, MMRN1, HELLS, DET1, CWC25, PTPRK, TTF2, SAFB2, THSD1, KDM8, VMP1, FIGN, KCNE3, GLOD4, DCTN6, NPC1, MPPE1, ATR, WNT2B, XKR6, MPHOSPH9, ENDOU, PLB1, WSB1, PPTC7, MUL1, TACC1, ROBO4, PTCD1, RRAGA, MYH11, FBXW2, SOX9, PRDX4, POLR2A, PNO1, UFD1, DIP2B, COL4A3, CBX6, RMP64, PIN1, ITPKA, EEF1B2, MRM3, VDAC1, TFG, NCOR2, GNS, SBK2, MLIP, PPP6R2, POGLUT2, GTSE1, CIAO2B, SLC25A26, SARDH, ZZZ3, TCF21, CALB2, HEXA, ELP6, POLR3A, INO80, SGK3, CSPP1, MOCS3, ACACB, PJA2, TMED2, IER5, FNTA, GOLM1, HMOX2, ELOA, RBFA, WDR70, TRIM24, POMT1, ADAP2, CIAO3, ARMC1, DEAF1, UQCR11, RBM47, MYZAP, CPEB4, RGMB, UBE2K, CUL5, DPH6, KCTD8, CLCN6, VPS54, ABCC9, TOP2A, MBNL1, VPS8, SDHB, WDR35, AP3S2, KSR1, PLK4, PRPF3, DDA1, AOC3, CALD1, IDH3B, P2RX4, MTG1, STBD1, ADPRM, GSDMA, NRIP3, PARP3, FMR1, BLM, MED28, ALS2, CENPV, NIT2, ERO1A, UBA1, DHX8, CANT1, STOM, DCPS, HCK, PATL2, GRIK5, AKAP6, ADD2, JPH3, PANK1, LITAF, RFXAP, SLC9D1, KNTC1, CHST7, EIF3D, GGH, FAT2, LENG1, BRD9, NRDC, MAPK3, ENPP4, KIF25, CNTN4, AHR, GPRIN3, NCK2, RASD1, SCN3A, AKAP1, MEX3B, RFTN2, TPR, THOC2, HYLS1, SLC30A10, RUFY2, UVSSA, BUD13, MRE11, FKBP3, LSM4, NIBAN1, RAB14, TGS1, BMP6, TMTC1, PARP6, RFFL, CIP2A, UCKL1, CD3D, SYPL2, RNF34, MED21, TRA2B, PSMD3, ASPM, LRCH2, P4HB, TAF7, PDS5B, ATG13, AGXT2, SSR4, CHUK, HCN2, LMNB2, INTS12, PYM1, PPIL2, MSH3, CDC16, SAV1, TIMM22, GSTA2, LY75, TIRAP, FYCO1, GAA, PYCR2, SNX4, LBH, SPTLC2, MYF6, IFRD1, APLP2, BRAT1, SAT1, RGS7, WIPI2, DOCK9, BAZ1A, TIE1, FKBP6, SELENOK, PALM, ASB2, RAB9B, HSDL2, AP4B1, TRIOBP, NPLOC4, BBS5, SURF1, FGF16, CDK7, RBMS3, CWC27, VWC2, TYRP1, G6PC3, RCL1, ZEB1, ABCB6, PHRF1, N4BP2, BCAS3, MCUR1, ACE, NBN, WTIP, JADE1, TMX3, GDE1, EXTL3, EIF3C, CABP2, HELT, SURF2, NPHP1, POFUT4, TERF2, GRSF1, GET1, NUP35, FKRP, CEMIP2, VAPB, IBTK, RPRD2, MRPL28, DDX49, BDP1, HINFP, ARID2, DECR1, ORC6, CPSF4, PCGF1, TAF11, FLOT1, BTAF1, GCNA, PNMT, ATRX, MDN1, CDK9, RWDD3, C1S, PRR33, FBXW9, BEST1, TTLL4, MYO1C, MMP28, HPS5, CELF1, SLC25A28, CPT1B, CEP20, LCMT1, FLAD1, IRAG2, HDHD5, PTGR3, WDR73, TAP1, TPM2, IPO8, RDH10, TYW5, LMBR1, ABHD5, B9D1, FRRS1, RABL6, MAST4, SESN1, CD46, SKP1, SYNE1, CWF19L1, BTG2, ATG4B, WNT11, IPO9, MYOZ3, MYRIP, RFK, PBX3, ATP9B, THAP5, AGGF1, SRP72, UTP20, NEFL, CSRP2, MTSS1, ELOF1, ITPRID2, ASAP1, P2RX3, GRPR, MMS19, DRG1, MYO10, OSTM1, AP3M2, CRIP2, NFYC, ERCC5, FOXO4, PTH2, DPEP1, NGLY1, DNAAF4, ACOX2, SRMS, FGL1, AP2B1, PURB, GAR1, AIMP1, CKAP4, SUFU, INSRR, SF3A1, CHFR, TRIP4, FBH1, NAA20, MKNK1, DPH1, GABPA, RBM6, BNIP3, BOP1, TCTN2, NPFFR1, TTC9, TRMT1L, SENP7, CNOT7, NEK2, AQP3, DOCK3, ABCC8, NPRL3, LUZP2, RDH5, NFYA, WFDC2, SYVN1, SCN3B, TIMP3, IFT20, CPT1C, TNKS2, RNF10, ECSCR, IL4R, CDK13, UBE2Z, WDR5, ACTA1, GIGYF2, IKZF5, ALG3, EAF1, PALLD, TSNAX, STK10, INVS, NAA15, ID2, GFRA1, PCSK4, PLIN3, VPS53, MYG1, CLGN, CPTP, UBR3, MCFD2, AMH, FANCE, PHF10, APOA1, TSLIG1, AMOT, TECRL, DTX3, AIDA, CAPSL, RAB44, ARMC2, PARL, SH2B3, PEPE, MED6, NSD1, CYB5A, CHPF2, TYW1, IGF2R, MAGT1, WDR26, TIAM1, AP1AR, TTPA, AQP1, FGGY, SBK1, RGSL1, H1-10, NCDN, RNF14, EXOC8, BTG1, CNNM4, GLIS2, LAMP1, FRZB, BBS2, NELFB, RHOT1, BRCA1, TFPI2, PCDH8, IRF4, UBE4B, MEMO1, AATF, WDR91, FKBP5, ATG10, CDC37, PROCR, OAZ1, TEX30, UBXN4, FOXJ2, RFC3, GGT7, BEND7, PNPO, FNIP2, KCNK3, COPS8, SPAG1, DHRS3, WDFY1, NIPBL, DDB1, ANXA5, CLIP2, SYNPO, SNX10, LAMP2, RGS2, ING2, ANXA7, NLE1, ACRBP, ERH, LRIG2, KLRG1, CEP95, ANAPC10, RGS8, DOCK8, SLC25A32, MGST1, NOL6, NEMP2, MED13, FMO5, RASA1, NSF, STX8, SFRP4, SMOX, LEMD3, MYBPH, LDHD, EVL, FADS6, GAS1, NR1D2, NDUFAF1, MTCH1, ACKR4, AGPS, DPP8, FBXO22, LCP1, SVBP, CLCN4, PEMT, PCF11, KALRN, COPS4, TMUB1, CCN2, TENT2, MAEA, EVA1C, TMED7, PTGR2, CDV3, XRCC2, FANCF, TEX10, TRMT5, PAIP1, PTBP2, UPK3B, MFSD8, KCTD2, DOCK4, NEFM, CTRC, CNTD1, PRPF18, CREG1, MAP7, FSTL3, SNX17, XKR8, N4BP3, WBP11, BATF3, MTX2, SLC67A2, CHD5, MOB1B, MLF2, MAST2, TNPO1, MED19, CCL3, GALNS, SNRPD1, ADA2, MTMR1, SGPL1, MIEN1, CCR8, IPMK, RERE, TIMM9, TRAF1, CEP44, MTFR2, RELL2, SLC30A4, CHST2, PIM3, DBX2, SGF29, UTP3, SMC3, KY, LACTB, AP5M1, TOB1, OARD1, BANP, CTC1, GPBP1, APH1A, PRDM4, PHF5A, OMD, ABTB2, RNASE8, BAG5, PINX1, NRBP1, GSTA3, CPXM2, DUS1L, VTI1B, ADCY6, SLC44A3, TANK, ZNG1A, STRBP, PDP1, THOC7, MOCS1, CISD2, TRMT1, PEBP1, MRTFA, NTMT2, ZFP2, EME1, PTGES, NGF, NRG2, TAP2, MIEF1, COG7, WDR25, NXT2, ARIH2, TELO2, YPEL4, TUBGCP4, POLR1F, HBB, CLN5, LRRK2, ILF3, STX6, NOA1, WNK2, NUDT3, IPO13, JAK2, E2F2, POLDIP3, NELFA, ASCL3, SND1, UBAC1, UBR1, SPSB1, UBE2H, HSPB2, ECI1, RHD, TAF4B, DCPH1, CLCN1, GCFC2, RSPH1, GAB2, LDB1, CFLAR, UGDH, EIF2D, KDM2B, TRIP12, FSD2, CHD2, PHC2, PPP6R3, ZMIZ2, STK26, PIK3R2, TCEA3, MGAT1, TTC13, STK16, AMER2, ACSS3, PLCL1, NYX, MIIP, EDRF1, MIER1, FKBP8, HACE1, BCAP29, UTP15, GLRX5, TNIK, ANK1, PPIP5K1, BCOR, C1QBP, RAB24, MEA1, DGAT2, KYAT3, UQCC5, BCL6, WNK4, MLH3, CHTOP, FHDC1, STN1, FZD7, NOCT, TOR1B, PDXK, ESR1, DDB2, RAD52, PALM2AKAP2, TMOD3, MYLK, TTYH2, HDAC8, SDR16C5, PROM2, CDK1, DAD1, RSL24D1, HELZ, DRAM2, STK25, RPAP2, ARL8B, TTPAL, PI4KB, COPS5, P4HTM, RFESD, RTCB, COPB1, NDE1, MYLK3, MEF2C, NSG1, ATG7, FLNB, SNX12, SSBP3, ASB10, RMDN3, MIS12, AQP4, TBCD, MIER2, AP5S1, BBS4, CASP3, PI4KA, MTPN, BAZ2B, WDR81, TLR7, REPS1, POLR2L, MLLT10, ERO1B, SCG3, ELFN1, PIGQ, APEH, FGD4, CHERP, FMNL2, VPS28, IPO5, EREG, THADA, BAG2, RUSC2, MORN4, NOP58, CALU, SENP8, POLR3B, ICAM5, SUN2, SSRP1, KCNT1, ESAM, REEP3, JCAD, P2RX1, SLC25A15, CASP6, RUNDC1, PPWD1, GOSR1, ARV1, FCGBP, LEMD2, IVD, HDAC3, CDK12, AGFG1, PLCB4, ASB12, LLPH, PHF19, MAK, HJV, PIGY, SARAF, TAL1, LSG1, XRN1, VAV3, TAF1A, ABCA1, EPC1, DAPK3, UVRAG, TESK1, SGSM2, ALDH18A1, TRA2A, IGF1R, TTI1, BCO2, TTC38, AGO2, WIPF3, ABCF2, CDAN1, GFPT1, PMP22, CSN2, CHD6, CCSAP, HUS1, SELENOM, ELMO2, PIGC, GCC2, RECQL5, WBP2, ATE1, ARNT, MFAP1, DLL4, RBM45, UBAP1, SCO1, PCBP3, ZFPM1, FAM234A, IFFO2, MAPDA, COG5, DOK2, BPI, FYB1, TCF12, ARL16, PEX13, UPP2, MED27, RIOK1, LY6E, LDB2, NCBP2, ZPR1, NPNT, ERG, BUB1, TLR3, MFSD1, PUSL1, H2AZ1, CD109, PLP2, DCAF5, EXD2, SYTL3, VAPA, DDX1, SMAD6, SNPH, NSD3, CTCF, BUD31, RASEF, CDC42EP1, CNPY3, PLIN2, ARSD, TERT, TCAIM, OGA, MTMR2, PHGDH, DDIAS, CCNY, HABP4, TSPO, ZFYVE19, ABI3, VWA8, CHD1, PNKD, TEX11, NUP62, RFC4, DHFR, UBE2B, SEC63, WDR45B, MKS1, SELENOP, UTP25, PLAT, VEGFD, EXOC1, DOCK2, FADS1, LMF1, PEX16, LONP2, GID8, RHOQ, PNRC2, CFAP251, MCM2, XPO5, DTD2, INTS9, SUPV3L1, PRDX6, UBA3, NPAS2, PAQR8, SRP14, PPIC, DOK1, DCP2, ZBTB3, MTF2, TMCO1, LRWD1, MZT2A, NOLC1, HTT, SYNJ1, LATS2, HELZ2, SMARCB1, FOSB, MMEL1, HPGDS, GPN1, GCDH, CORO7, BDH2, TMEM9, EIF2A, CGNL1, CEBPB, PMPCB, AHCTF1, GRHPR, TMC7, INTS8, NEMP1, PFDN2, PSMC3IP, TAOK3, NUP88, CPT1A, LOXL1, EPB42, SETD5, POLR2D, FZD1, PALD1, TANC2, BCR, GINS4, ROCK1, WNT4, BRD7, CALR, DDX27, KLHL8, MDM4, MMRN2, ATG2B, ABCD4, EMSY, ESRRG, MAU2, MCM10, FOXN3, TBXT, SNX16, MSTN, TOMM20, RUNX1T1, CD58, AP3B1, GRWD1, NUSAP1, AHSA1, TRPC1, DFFB, UQCC1, CDYL2, ACYP2, MED7, COA8, FGD2, KCNH4, CLCN7, POLR1D, HSPB1, NFU1, ADCY3, ALCAM, POLR2C, TTLL5, CHD7, POC5, CD44, IFT22, TUB, CILK1, TMBIM1, TOMM34, REL, CLU, NRP2, E2F6, MBD1, DKK3, PIBF1, MAML2, DACH2, MYCBP, BORA, DDX11, PLCG2, OSMR, PAQR9, PDIA3, FEZ1, LAMA4, SMC5, PCID2, SF3B6, INTU, PRKDC, UFSP2, MLST8, NPR1, PPM1A, NETO2, ATCAY, CASP7, SLC37A4, PCDH1, CLPB, PDCD6, PPIA, PDK2, SACS, BRPF3, SLK, NFKB2, HDAC7, TASOR, RAB30, TNPO3, POLK, CSE1L, ZZEF1, RPA1, AVEN, SNX20, FOXN2, STYX, RBM7, NR3C2, LGMN, CD34, OLFM1, FYTTD1, ST6GAL1, EOGT, SPEG, KCNC2, SOX13, UQCRB, PIGS, TGFB2, KDM7A, LMOD3, KAT7, C5orf15, IFT46, ADAT1, BMP4, PIGW, POMT2, INIP, NKRF, AFF1, ABCA9, CIB1, RFC5, SMC6, KIF3A, GLDN, NCOA3, USP18, GSTCD, RXYLT1, PDP2, GPAM, COMT, AP4S1, DCLK2, PTPRA, MYEF2, RERG, CCM2, RFX7, ADGRV1, VAMP4, VNN2, SPCS3, NAV1, TPTE2, IFT80, EPAS1, ORAI2, RHAG, MYCT1, PAOX, SDK1, SLC1A4, DPP7, CDK5, SLC66A1, CASP2, ETAA1, IGFBP4, YIPF3, TAB2, LRFN5, CCN5, IMP4, ZNFX1, RIT1, NGEF, HM13, CISD1, C12orf57, CCND3, GPR83, NT5C3A, CLSTN1, EIF1B, TAF5L, CNNM1, KIT, TRPM1, SENP2, PRR5L, FGFR2, NACA, RCC1, NPC2, HDAC2, HMMR, SMNDC1, NOP16, MACF1, YDJC, PMM1, LAMB3, TUT4, TRIM28, ANO10, SMYD3, TAMM41, LMO2, ASPH, GID4, GRN, CD276, INF2, COG2, TMEM67, SMG8, LAMA3, GSTZ1, VPS41, HERC1, ENY2, GATC, PMVK, OXLD1, PIANP, SUMO1, NUCKS1, ATP7A, ITPA, PSCA, PPP4R4, CRADD, KLF4, ESPNL, GOSR2, STYK1, ENPP5, BARD1, MEAF6, GIPC2, GCSH, EMC4, ATG12, DGCR6, CD38, HMGB2, BAHD1, RPAP1, GORAB, FBXO4, SLC37A3, LMAN1, SLC71A1, COL4A5, LRIT3, LPP, TXLNB, CCNG1, SCRIB, GLRX3, SRPK2, VPS18, MED18, MCAT, DENR, RGS3, TPRG1L, DFFA, STX2, FLRT3, KCNV2, CCNB2, SIK3, NAT8, NEK8, IKZF1, RAPSN, BRD1, RLF, NR4A2, CUL1, CBS, NUTF2, FFAR3, SPAG6, PGM5, TRNT1, BANF1, WSB2, ERN2, RSF1, CDYL, TMLHE, RHOG, SOCS7, HEPH, DDX42, LYN, RPN1, NCAM1, SAMD1, NEIL3, APMAP, NOB1, MX1, RPE65, TMX4, EDEM1, SETD2, TIMP2, COPE, MED20, AMPD2, MED24, BECN1, POFUT3, MAK16, NUP54, CHPT1, SMTN, BZW1, CHMP6, ORC2, EIPR1, CD36, CLN6, SPHK1, NSL1, NEK4, EDNRB, PID1, XYLT2, KIF14, UBQLN2, ATP5PO, ARPC2, STX18, SYNC, PRTG, PCNA, TRIT1, UHRF2, GNPNAT1, IFT54, MYOF, FSD1L, DPH2, SRPK1, TECTA, NFASC, NXN, SCD5, KMT5A, IDE, MYO1D, NTPCR, TGM2, KDM1A, NUAK1, PEX1, GALE, HELQ, ABHD6, BAP1, CYTIP, HPSE2, RXRA, PLCH1, EEF1D, KIF3C, DKC1, EED, NACAD, RER1, GALT, SULF2, LYVE1, STAT6, COASY, HNRNPD, MEN1, PPIL3, IL34, CERS2, NICN1, ST3GAL5, SCN2A, MYOG, SASH3, OAT, WDR44, ZMYM2, FGD3, AJAP1, ADD1, JAGN1, NAT10, ACOX3, EPS8, SMAD7, ASH2L, TTF1, RND1, PCSK7, RGS12, LPIN2, DGKE, THAP7, ANXA4, BMPR2, PACS1, MCMBP, HK1, COX5B, MTA3, FGD5, FNBP4, AGO4, SPART, JPH2, KIF1B, TTLL7, TIMM10, MCM4, CRTC1, PLCG1, PTBP1, PTPRG, TRPV4, PRELP, LYAR, PSMD2, REV1, CAND1, EXOC5, HINT1, DDX20, FKTN, ZC4H2, PAQR7, AAGAB, IST1, USP9X, ITPKB, ERCC8, DDR2, ACAP2, NBEA, FGFR4, TIPIN, MEGF9, MMGT1, PREX1, PALB2, SIMC1, SMG6, FBXO40, ASCC1, PSIP1, OSBP2, RIOX2, PRR18, STAG2, LIN7B, COMP, CCNL1, WDFY2, ETV5, RAB1A, ANXA11, CINP, NDEL1, NCOA4, RPP38, CREG2, NAA10, PPOX, NDNF, ADRA2A, RBBP6, MGAT2, RBM39, MYO5A, APOBEC3H, EIF3I, MED17, GNL3, KMT2C, SIL1, MPV17, ATP9A, SLC49A4, SRBD1, SDC3, TLN1, ATF2, SIDT2, TBCEL, HEY2, WDR3, PIGK, SMPDL3A, DDX17, P2RY1, PMF1, NOS1AP, OGG1, UBE3B, SESN3, AACS, GIN1, CTSA, SPG21, PTPRJ, DIDO1, TPP2, TEX2, NIP7, ITPR1, TET1, RMI1, RAB2A, SEC13, PSMG2, PHF12, LMF2, EP300, PKD2, LATS1, TCHH, ANAPC16, MAL, ATF7IP, ARSG, H2AX, SHOC2, DIPK2B, ZNF91, SAMD8, SLC37A2, SHF, VGLL3, INTS13, APEX1, NCKAP1L, YPEL2, PMS2, RGS16, GPR61, PGM3, CDH11, GATB, MTDH, FNTB, AASDH, FNBP1, FEN1, GDAP2, MUSK, RHOU, DOLK, SNX1, DGKH, WDR7, SARM1, GALK2, CTNS, PWP1, DCTN2, RREB1, LMNB1, PSMD1, PDCL3, SGCE, TOR3A, MTPAP, KIF11, PEX10, IQUB, LRRK1, KLF8, DCTN1, SOCS2, CEP68, IGSF3, ASAP2, SCYL3, PTCD3, PUS10, MEX3D, TLCD1, PFDN1, WDTC1, LRRN4, NCBP3, CLIC4, HACD1, FBLN1, CENPC, GPN3, NSA2, LDLRAP1, CLSTN2, ENPP2, UCHL3, TSR1, FLI1, POC1B, SRRD, FBXL4, SRXN1, OTUD3, ZFHX3, TPGS2, UNK, MYH6, HIPK2, SETD7, CADM3, ZYX, WDR77, CCNF, EXOC6, ATP6V0C, DEK, BSN, PHF11, VASH1, SIN3B, PTPRN, WNT5A, TRH, SAMM50, HADHA, ACKR1, UBTD1, SRRM1, UXS1, SNX18, CHAF1A, HPSE, FRS2, AUTS2, EDNRA, PROC, VAMP8, NUDT21, ANAPC15, NPM1, AIFM1, MADD, GINS3, TM2D3, MALL, FASTK, DAAM1, FREM2, TAF1, TFDP2, SLC46A2, EPN3, GLMN, HACL1, SASS6, TTC4, ACOT1, TOMM7, WEE2, HIPK1, UXT, PTPRU, SBNO2, SCP2, ASB8, WDR89, RFX2, ACOT9, RAB43, SCAI, ARMC7, NIPA2, RGN, TPT1, VPS45, NAAA, PCSK6, MSH2, NUP43, CCNI, BPNT2, CCDC88C, PSPC1, COX10, CASP8, BMPER, RAD17, CCZ1, FUT8, RORB, ACSF2, FITM2, FASTKD4, SARNP, AAK1, CHAC1, AP2M1, NPHP3, BCL7B, MEX3C, BPTF, SIX4, CEP57, NSMF, SNRK, ITPK1, RND3, MOXD1, MTMR6, FIG4, NOC3L, TYW2, BUB3, KCMF1, UBE4A, NEDD4, FGF18, UCK1, TOE1, PDS5A, MTMR7, KLF13, PUM2, DECR2, LYRM2, IRX3, NRCAM, RSRC2, GRIP2, EMC3, TTC31, DCT, TRAK2, PUM1, NFX1, LIMS2, PGPEP1, SUGP1, BRF2, PMM2, ELK3, BCL9L, IMPG2, LIPE, ST7, TRIB1, TLR6, P2RX6, LIPC, RNH1, TRIM7, DHX40, HSD17B10, CBX5, MAPKAP1, SNIP1, BCL10, PLRG1, SYDE2, SCFD2, XPC, GATA2, SAXO6, VEGFA, CAPS2, MRC2, RMI2, EIF3H, PPARD, WDR75, GINM1, DPYD, CENPK, SERPINF1, NAF1, ANO8, CLSTN3, ASAH1, TCAF2, GRP, SYNE3, HEMGN, TRPV1, XPA, DUT, RSU1, PDCD2, MTCL1, CR1, MYO9B, UBE2T, KCNA4, IDI1, MSRB3, SNX13, DDX55, API5, DYNC2I1, FMO1, ASH1L, FNDC5, FBXO3, RADIL, PDZD7, FGF6, TUSC3, SCLT1, RBM18, P3H2, RNFT1, ZNF76, CTR9, RAP1A, LCP2, NRBF2, RPGR, PSMD6, ACER3
Column: pgen.1009270.s015.xlsx-Pa_mo_L_VS_Py_ru-Gene_name

Genes (2133): ATG4A, SFR1, GGACT, BOP1, LYAR, MAL, CLPB, ABCB9, CCL3, CBARP, TMEM9, REEP2, PDS5B, FLRT3, AP2B1, SGF29, SUPV3L1, RBM5, CRKL, CASZ1, PNMT, NOP58, HAO1, UGDH, DFFB, BRCA1, UBA6, CALU, IBTK, PSPC1, DYRK2, JAG1, CLIP1, SOCS2, NEK1, AP4B1, NTAN1, MSH2, PARM1, NPR1, FADS6, ASCC1, NOD1, NEK8, BTG2, FHDC1, ICMT, ADRA2A, LMBR1, DDA1, PEX10, FYTTD1, MKNK1, TRIOBP, PPME1, KLC1, LATS2, TET3, AGO3, HK3, INF2, PALD1, NIPBL, ANAPC15, PRKDC, NYX, MGLL, PMF1, SGMS2, LRIG2, MED20, GINM1, MCAM, ESR1, AMH, IAH1, PTPRG, RUNX1T1, ARL4A, TTLL5, NAA25, BUB3, PHF12, POLR1F, DPP7, HEMGN, GSTM5, PLRG1, ADH1A, PLD4, GSTCD, HEMK1, NAGK, HACE1, TFCP2, RAMP1, TYW1, BAZ2B, CPNE5, MGAT2, DET1, CWC25, GATA2, APH1A, OLFM1, TIPIN, DISP1, MKS1, TUT7, THAP7, NRG2, TMUB1, GFRA1, PDXK, BRF2, BAG5, CLIC4, TIGD4, RHOC, RAI14, POFUT4, SND1, FKRP, SUSD2, SAMD8, LRRN4, KIZ, FYCO1, DAAM2, SYTL4, COQ8A, MOB1B, P2RY14, REV1, FUT8, H2AZ1, ZUP1, FNBP4, BATF3, SLC67A2, EIF2A, RBM43, RIOX1, SLC25A16, UTP23, AP2M1, HDHD5, WTIP, NEFM, MYADM, DCTN1, BRPF3, BEST3, SASH1, TLE4, ITGAM, FRS3, CNTN3, PGAP3, ACKR3, MYOF, AGGF1, MYCT1, GTSE1, CLMP, NELFB, EPCAM, BID, OSMR, WDR26, LCMT1, OBSL1, TFAP4, HK1, CSPP1, ETV5, ALS2, FKBP9, CAND1, RFK, ABHD6, LRWD1, BTD, VPS18, CNIH4, PSMD1, SASS6, DRAM2, SPEN, TPGS2, NOP14, NTRK3, TFDP2, POMT2, GSTA2, DCLK3, RPF2, CNOT7, NRBF2, MSRB3, LIN7B, AVEN, PTGFRN, FAF2, SAP18, LMNA, PIGT, WNT5B, TPRG1L, SCP2, LRCH2, ZFYVE19, CHAC1, TOMT, SNX10, PALM2AKAP2, MYOZ3, EMC2, KLHL8, CERS2, RASA1, RNF25, DPM2, RHNO1, FBXO4, MAML2, ELP4, TCAIM, ZNRF2, HYDIN, CCNL1, ARAP3, BTG1, SYNE2, SRRM1, RRAGA, SP6, WDFY1, VDAC1, CENPC, PYGB, NXN, RNLS, ERP29, PUSL1, WDR18, SYNC, IDUA, PPM1F, RPA2, FGFR1, MAMDC4, NOL6, SESN3, CEP68, MYH6, HSCB, GRK6, CTCF, BCL9L, MYOM3, PEX3, TPM2, HBB, MITF, IL6R, CDC42BPA, PROCR, VPS51, NCOA4, ROCK1, GBGT1, GHR, PLCB1, KCNE3, CDK13, RAP1A, RAB18, POP1, HTRA2, SDC1, SDK1, ZFAT, KMT2E, CLCF1, TTPAL, SUDS3, MFSD1, WEE1, AHR, NCF1, UTP20, DUS3L, TENT2, SYVN1, HGD, NDRG1, IPMK, NAV1, ETV3, ORC2, TRMT11, TAP1, UXS1, PRTG, BTBD6, CBR4, CD2AP, TICRR, CD36, DLL1, VEGFD, MCUR1, TRAF7, NPHP3, STIM2, MRTO4, KIF2C, CCSAP, TTLL4, PRDX4, ASB4, EMSY, BRAT1, MIIP, EXT2, N4BP3, ASAP2, NUDT21, HTD2, TEX36, GPX4, NAA35, MTCH2, SENP2, PPIC, TSHZ3, MPRIP, PDCD6, PHF5A, ADCY5, BIN1, FANCI, SKIC8, RORC, TAMM41, ABCB6, ABCB8, LSM6, CCND2, SLC1A4, TENM3, CLCN1, HEYL, ELMO3, PARP9, TAF5L, CCM2, TTC1, SPTLC2, SH2D5, MILR1, RGS4, FCGBP, COPE, EDC4, XRCC4, NOVA1, THYN1, HEG1, CTC1, DIDO1, RAB2A, ZFP2, ANO2, HDDC2, LBH, PLAC9, KLF4, TOB2, FBH1, CLCN3, ENC1, GP5, ESR2, ABTB2, PCCB, TRMT1, SNX29, UBA3, ADK, TRIT1, ESM1, PRDM4, KHK, GOSR1, TIRAP, MRC1, NSG1, CNTD1, SLBP, VPS25, SUMF2, TEF, SSR2, SNTB1, TTC3, PLIN2, GET4, RGP1, SPOP, SIDT2, LIPE, THAP5, MPPE1, CNNM1, TNXB, IGFN1, FBXO40, UBA1, DERL2, KCNH2, RAPSN, TRIM28, TRAF1, STRBP, SMG5, BAHD1, UTP15, ZFHX3, SUFU, RIF1, OXLD1, CNTN4, ITPR1, THBS3, DENR, PJA2, HSDL2, ESRRG, MYO5C, NEK4, KMT5A, LSM10, TIMM9, RFESD, DDX42, H1-10, TMX3, HEBP1, STYX, SRBD1, AKT1, MPHOSPH9, MAK, CPT1A, SYDE2, DDHD1, ETS2, LYN, FIGN, ERMP1, PIBF1, CADM1, ASPG, RSU1, ANO1, WHAMM, PRRX2, PCSK7, ELOA, LRRC4, FLI1, CBLN1, IDS, ANK1, WDR43, SF3A1, WDR35, ABCF2, FRRS1, EED, HOOK3, FGD3, SBK1, DHX36, NUP62, CISD2, HMGB2, C21orf91, DDB1, EDRF1, CMKLR2, CHFR, PPP6R3, SRF, SIRPA, SNX20, COPA, ASH1L, STAG2, NDE1, CENPN, FSTL4, SNX12, SUMO1, OAT, PMM2, SPECC1, PXDN, ZPR1, RHOU, QRFPR, CSN2, EOMES, TNPO3, ZER1, CMC2, ACSS3, PHF19, IGF2R, ACYP1, KY, DCPS, HMCN2, WNT5A, NPHP1, FBXO2, CDT1, CAVIN2, FANCE, DTWD1, PRLHR, NUP88, SIK2, MIP, OCRL, EPHX4, ENY2, LSG1, ACOT9, ZYX, PRDM2, GALT, UBQLN2, MLST8, RIPK1, RD3, PLCG1, WFDC2, ATRX, SNX13, DIPK2B, ZNFX1, RERE, CALD1, MGAT3, SYT15, DRG1, PALMD, SFI1, PIAS4, GAR1, CBL, NSD1, QDPR, PKP2, GLRX5, ANK3, DENND2B, SNX21, RNF14, PCSK6, ASIC2, CKAP5, LMOD3, SMTN, MAEA, IKZF1, TRA2A, TOM1, CIAO1, MAK16, NIM1K, ZMIZ2, ABCA1, ABHD8, CD3D, PLCD3, NFX1, HPSE, EPN3, CFLAR, ENPP4, FOXS1, MED16, RTKN, HELZ2, NCAM1, TARBP2, DDX11, PWP2, ALG3, TSPO, STX8, MCMBP, CIZ1, TOR1B, HIPK4, GFI1B, PTGR2, UTP3, PCDH1, PINX1, PGPEP1, MYRIP, ISLR2, BPTF, CSAD, ESAM, BCL6, MYOCD, SLC25A37, CPT1C, PDIA6, SNX7, MTPAP, RAMP2, CHPT1, LMO2, LSM5, GRIK5, PNRC2, EXOC8, VPS50, FAT4, SERPINF1, TDRKH, CDK7, NCF2, FABP7, MAPDA, EVI5, MOCS1, MAPK8IP1, CCN2, ENPP3, FHL1, LY86, JCAD, PALLD, OSBP2, NFYA, RPN1, YDJC, RORB, KCNH4, PRELP, GCFC2, WDR5, KLRG1, TOMM7, TBL3, TMX4, SLC46A2, CALB2, GMCL1, GCAT, SIL1, GINS3, NSUN2, API5, MYF6, AIFM1, ACER3, LAMA3, FRMD5, CTBP2, NCKAP1L, RBM18, TNPO1, COPB1, IFT22, TIMP2, TCF12, YPEL5, MYLIP, SULT2B1, ITPKA, ITPR3, KMT2C, CSE1L, NF1, ACVR1, WIPI2, HNRNPK, CENPT, CPSF4, OTOG, PREX2, MISP, RAB4A, PBX3, SACS, RHAG, PSME4, MTCH1, OAZ2, PI4KA, MYO1A, TENM2, ESYT2, MPV17, VAMP8, C12orf57, BAP1, XDH, THOC5, VCAM1, RBM4B, RBM45, ZBTB3, RADIL, ACE, RORA, FOSB, SPAG9, NHSL2, HELB, CDYL2, CROCC, CTSA, OGA, CPXM2, WDR4, ACBD4, STC2, LRP1, MRC2, SKA3, HABP4, PHC3, SEC13, BRPF1, PALM, UXT, MAGI2, ACOT1, POLR1E, SNX1, DHCR7, WDR45B, MYO5A, DNAI4, DIP2C, CLCC1, FRMD7, CDK5, EXOC6, CCBE1, TFRC, SNX2, SNRK, LOXL1, MTMR6, PRR18, ABI3BP, HCK, BCOR, BSN, TPGS1, CCT6A, DCPH1, MTG1, FLOT1, IKZF5, PAQR7, ACTN1, CBX6, SCO1, MEAF6, VAMP7, RND3, EHD4, AAGAB, WSB2, APBB3, TIMM10, BUD31, TTC4, DOCK9, OAZ1, PI4KB, SENP5, LMBRD1, ELMO1, PSD2, C1QBP, BICD2, SYTL2, DIP2B, RFTN2, MEOX2, HM13, IGSF3, BRCA2, MEX3B, SOX9, GPR68, HELQ, DPF3, PSMD6, THOC2, CASP7, BCAS3, FZD7, VAPA, NUDT3, RGS16, EXOC7, COASY, PARP1, ITPKB, XYLT1, RAD18, RSF1, REXO4, UCKL1, LUM, COA3, KDM4A, ACAA1, RNF26, MEGF6, TNKS2, NPY4R, POLH, FGD2, AXIN2, ASTE1, EGR3, MLH3, MTMR2, CLCN4, FAN1, MACF1, DTNB, PBDC1, NIN, CHAF1A, TCAF2, CENPE, GDE1, UCK1, PATL2, CMIP, CUL1, PCID2, SAFB2, NMRK1, GSTZ1, MYLK3, PTPRB, PLP2, GDAP2, TMEM67, TXLNB, AIMP1, CMTR1, SOX13, UEVLD, PARD6B, HSPB2, TRIM24, NGEF, AP4S1, NSL1, C5orf15, TBL2, WDR73, FRS2, PIGS, LARP4, RUNDC1, TSFM, FMNL2, MSTN, LAG3, HDAC3, NEK2, MAGT1, ELOC, ARCN1, C2CD3, USH1C, THSD4, PTPRU, GPBP1, UAP1, SBF1, INTS8, SDC3, EMC1, PPARD, CRYAB, EPC1, MESD, EMG1, NID1, NOL4L, RHOB, ACAP2, CUL9, UBE2A, POLR2L, NICN1, IP6K1, SCPEP1, UVRAG, FSD1L, GHITM, TPP2, ING2, TOMM34, STX18, ORC6, HEXB, ATG4C, PDK3, SCRN2, TLN1, CGNL1, AATF, IFI6, BMP4, DCN, PDGFD, RIOK1, SUPT16H, ADAM9, NOLC1, SUGP2, PPM1A, PCGF1, UNC5A, CBS, LPP, MED27, TSNAX, FNTA, GOLM1, FARP1, DTX3, MARK3, BSCL2, TAF7, UBE2T, TASOR, SSPN, ALPK2, PPIP5K1, TSR1, EXOC1, SUGP1, DPH1, EIF3L, CPNE3, PAK2, LSM3, BMS1, MMRN2, IKBIP, VASH1, CDC42EP4, PLCB2, MYO10, NUTF2, CUX1, UBE3B, ICAM5, ASH2L, GUF1, CLIP4, SMC5, HIPK2, CHAD, RHOG, RPP38, PNO1, APBB1, BMPR2, WDR70, TAOK3, ST3GAL3, BUB1, PHF13, DYSF, DHRS3, ATP6AP2, RPAP1, PARVA, GFPT1, ST6GAL1, FSTL3, TLR6, DCAF4, CEP57, MSH3, ANO10, STX17, GOPC, IQUB, SETD5, FDPS, ATG4B, ABCD4, PLEK, CD34, ARMC1, IRAG2, DPH6, CEP44, KALRN, NACAD, PSIP1, MMP28, SH2B3, NRDC, PTGR1, CDC23, VAPB, PCGF5, HEY1, CDKL1, EIF3B, EDNRA, MRTFA, TBCEL, PDZD7, CFTR, PROB1, WDR48, HSFY1, COA1, SOX6, MGRN1, NFKBIA, ZC4H2, NCOA5, UBXN4, BEND2, NCOA7, PLIN1, PDCD2, NIBAN1, EEF1B2, GFOD2, PEAR1, VAV3, ABI3, SBNO2, GCSH, RAD52, TECRL, SCRIB, ADPRM, TIMM22, CKAP4, MBNL1, WDFY2, NPNT, GPAM, WNK4, SLC25A26, EYA1, OBSCN, TOR3A, BCR, CABP2, RYR3, SENP8, TPD52, MMAB, CCNG1, PPWD1, BAK1, GCNA, CIB1, CDC42EP1, WWC3, NENF, TRAF3IP3, ANXA11, EIF3D, VNN2, TXNRD1, ARSA, BPNT2, IRF4, TRAK1, SNX16, APBB2, CDCP1, AIFM2, MYCBP, FGD5, ACSF2, APC2, NFAT5, EHD3, NMD3, NAF1, JTB, FRMD3, ARMC7, SFRP4, NAAA, FNDC4, SRMS, TTC38, NRARP, SYBU, IL1R2, RER1, FGL1, FBXO6, KCNN2, NBEA, DDX21, RUSC2, ABI1, ELK3, CWC15, XKR8, PEX16, SZT2, UBE4A, FGFR4, TECTA, SERPINF2, BCAP29, IRAK4, SRPK2, TGM4, ZNG1A, RGSL1, VSIR, ADA, HELT, POC5, CTSV, PTBP2, UBE4B, RAP2A, CANT1, BET1L, ROBO4, RFX2, CFDP1, CLN5, ARIH2, LPAR2, RNFT1, SPCS3, SULF2, IGFBP5, POLR1D, TRMT5, STIM1, DECR2, ABCC8, ASAP1, PHC2, CCNB2, ACOX2, PHF3, SRPRB, UBE2B, VWDE, STBD1, EPAS1, SMAD6, RFFL, ELFN1, SHE, MYO1D, UQCC5, GET1, EXD2, HDC, MUTYH, LTBP2, POLR2A, AUTS2, VWC2, G0S2, AQP4, TMBIM1, GMDS, MED6, CRTAP, TOMM20, CD46, LUZP2, PYM1, PMS2, WDR7, MIEN1, TRIB1, ASB13, MIEF1, WDR19, WDR77, XK, CUTC, GALK2, TIA1, COPS4, WDR59, IFRD1, VWA8, ARHGAP45, BUB1B, ERCC5, IFT20, POFUT3, VPS28, NTMT2, GREM1, APLNR, SLC66A1, RHD, KCMF1, RARB, AP3M2, CPEB4, NUMA1, CIAO2B, AGPS, ILF3, SPAG1, CAV3, BRAP, SLC9D1, SNF8, CASQ2, FOXJ2, ACTC1, EIF3C, IER5, UTP25, ATG12, ACSM3, CLSTN3, NLE1, KCNA4, TMED2, CALR, UPP2, SMPDL3A, CDK19, RBL2, CEP85, FBXO9, PPP1R2, MEGF9, IFT81, KCNT1, DSEL, PTTG1, ELP6, LY6E, TRIO, DDX47, PCNA, SAMD1, TRPM2, RTCB, RNF6, ATL3, KCNA3, MCM5, ALPK1, SNRPD1, WNK3, COP1, EIF2D, MAPKAP1, SLC38A11, UBAC1, BRIP1, MTA3, FEN1, SMOX, GCNT7, BARD1, CDC37, RBM39, KANK4, PGM5, HDAC8, MEF2C, KCTD2, CDC5L, OGG1, EEF1D, BANF1, CNST, P2RY2, NACA, GNE, RAB43, ACSL4, GEM, YIPF3, CDC16, RBM17, PRPF3, TGM2, CLSTN1, CIDEA, SUN2, GNAI1, HINFP, PLAT, SYNE1, EMC4, SNIP1, CDH11, RMND1, DAPK3, PHRF1, CTR9, SAT1, C5AR1, PNPO, CWC27, FBXO3, NAT9, SMNDC1, DBNL, NRP2, SNRPD3, SARM1, PLCD4, CCDC88C, MYH11, UFD1, STK40, NOS1, UBE2Z, ORC3, MYO1B, ACTA1, ATG13, TAL1, NEMP1, TRAK2, FMO5, FEZ1, MTRR, AKAP6, FNBP1, CSRP1, CHD6, MIER1, SELENON, ASB2, MCFD2, ACER2, LYRM2, ZMYM2, GDAP1, CBX5, PDE7B, TEK, ADD2, SBK2, ERG, NEMP2, FKTN, SKAP2, KNTC1, JPH3, TMCO4, ASPH, SMC3, XPR1, SMDT1, GPR83, C2CD5, AGFG1, SYNPO, CHERP, NPY, PTBP1, RIT1, CHST9, GNL3, WWOX, PDCL3, OSER1, ANAPC10, DCAF5, TPT1, ATP5PD, NID2, MDGA1, KCNC1, BORA, ADPRH, CPEB3, TTC34, CHUK, MYLK, CBFA2T3, TENT4B, ENDOU, NETO2, EFCC1, CEMIP2, MAP7, MAP1A, MCM4, LXN, TAF12, MAST3, EPB42, RFC5, ARL8B, HEPH, NGLY1, DGKH, UBTD1, SLC37A3, TPTE2, THOC7, BZW1, PUM1, BBS2, DCTN2, XKRX, LSM1, DUS1L, TYW2, EOGT, RPE, LIMD1, SCN3A, RIGI, PCNP, VHL, PNKD, ZMYM4, FKBP5, TYRP1, NUDT6, RWDD1, RCAN2, NFASC, SSRP1, VPS53, LPIN2, SLC30A4, ID2, HAUS3, HMOX2, P4HTM, DEK, POLR3E, SMYD4, SEZ6, PPIA, LCA5, BIN3, RELL1, SIX4, CLRN1, KIF3C, SYNE3, PDCD11, HHIP, GID4, WBP4, GPR61, PTK2, MFAP1, NOP16, PIK3R2, COG7, PPOX, KCNV2, IL4R, HCN4, CRY1, ARSG, AP3B2, LAD1, SPG21, RALA, COX5B, IRS1, FADS2, DR1, DDX49, AAK1, WNK2, MYOM1, OAF, DRC11, POLR3C, DDX17, SRRD, MTCL2, DAB2, NEFL, PGAP2, ENPP5, SLC44A3, TAF1D, ACACA, SDR16C5, PSMD3, INTS9, PCSK4, FLNB, SLC30A6, PTH2, XYLT2, ATE1, AP3S2, HAUS2, SOCS4, PPP1R12A, INTS10, KAT7, CHD5, TAF1A, TANK, CILP, OSTF1, PTPRM, INHBC, OTUD4, CDV3, HES1, IVD, POC1B, AADAT, ZC3HC1, NT5C, PPIE, HELZ, ELMO2, ARID2, ARNT, RPP30, NAT10, ALG5, TCEA3, SLC37A2, SIK3, QSOX1, DOC2B, KDM7A, XKR6, FNDC1, TTPA, FANCA, GSC, RBM19, TMOD3, DUT, RFC3, PACS2, LIPC, FMOD, PIGM, GPR63, FBXW2, NFKB1, POLR3F, PROM2, HIPK1, MYG1, TSLIG1, UMPS, SF3B6, RDH5, RAB14, SESN1, CD1A, SHOC2, MYO1C, MED17, DTX1, MAF, MTR, TRNT1, CXXC5, LGMN, LDB1, ACYP2, NFYC, PISD, TOE1, CLIP2, FOXJ1, CCN5, SARNP, COX10, PGAM5, TRPC6, NOS3, BRAF, PRR5L, TLL2, PDP1, PAOX, TRIM8, MED23, MED31, PIGC, ATG7, CWF19L1, RCC1, TRIP4, NRDE2, MICU2, TMCO1, GPSM2, KLHL6, YIPF4, ADA2, EXTL2, DOK5, THBS2, ESCO1, DDX10, ITPRID2, EREG, GGT7, KDM2A, LSM4, BECN1, UBR1, PA2G4, EPS8, ERCC4, SGK3, ANXA13, MAML3, PIM3, STX2, PHF10, WDTC1, WASF2, ADRB2, CDK12, MAML1, RFC4, RAB24, LIPB, MYLK4, WDR83, TRUB2, AKAP1, CENPV, FBLN1, CD38, UCK2, NKAP, BAG2, NARF, TRABD2A, LDLRAP1, FASTKD4, NUP43, MORN4, KCTD3, CHST1, NUDT5, SLK, ZMAT4, DHX8, ANO8, MMP11, SELENOK, PPTC7, PSMD2, BCL10, PMVK, TMLHE, CHD2, AFF1, LSP1, ZFPM1, CHMP6, MBP, PARVB, SPHK1, TBX1, SURF1, APLF, PREX1, EVA1C, SHC2, TTC36, PPP4R4, KCNA5, LDHD, HTT, TLR3, ABHD5, NPAS2, RNF34, TUBGCP6, WBP2, VPS54, TACC1, AQP3, ASAH1, MED13, SFRP5, ATF7IP, SLIT1, PHGDH, TTC27, THOC1, CDKL5, DOK2, ANXA7, LOXL4, NOP2, CLU, LIMK2, ANO5, CDK9, B3GALT4, OPN5, FBLN7, NSMF, TNIK, STN1, UQCC1, PRPF18, AFG1L, DEGS2, FOXP1, THADA, BCO1, RDH14, BNIP3, PKP4, ATXN3, PHAX, HIPK3, XPC, RNASE8, AMPD3, PPIL3, KLF3, DOLK, HEY2, CISD1, GIGYF2, SUSD6, AP3B1, WNT11, CD109, TRMT44, NPFFR1, RPP40, NUSAP1, NR3C2, RECQL5, TNK2, MGAT1, RECK, STK10, TNIP2, TMC7, QKI, HNMT, RSL24D1, PON2, KDM8, CSTF2, ECM2, HPGDS, SPMAP2L, RPRM, XPA, PLCB4, PIN1, PID1, ZNF76, DACH2, ERH, TPR, NPLOC4, MCM6, PDP2, MED21, TRMT61A, EIF3I, KCNJ8, LSM12, WBP1L, VGLL3, ATP9A, PAQR9, LAMP1, PFDN1, MUSK, GNAQ, NPM1, OTUD3, TBC1D32, ZNF91, RSPH1, E2F6, RHOQ, MED24, WEE2, CTNS, ETAA1, UBE2H, UBL7, CNGA1, MXI1, IL34, SSU72, DGKE, MED19, TAF11, TTF2, HUS1, KIF1B, NIP7, FCF1, IFRD2, DOP1A, NRBP1, ADAP2, HCN2, HDAC2, PLCG2, MFN2, LCAT, PTPRJ, CSTF1, STX12, RGS18, CD58, FLAD1, IGF1R, NCBP2, RCOR3, SCYL3, NCDN, EFNB1, ARMC2, REEP4, AMFR, TBX3, LAMA4, LMF2, MADD, PARP6, SUPT4H1, MTUS1, TRMT1L, ARSJ, PSMG2, ANAPC16, MT-CYB, APOA4, EYA3, TTLL1, RGN, IMP4, LONP2, TIMP3, PRRG3, ERCC8, CPN2, VPS8, ELOF1, PLK4, RGS3, FBXL4, PLCH1, NMT1, NUP42, SDK2, EDNRB, TWNK, NUP54, PSMG4, RCL1, DLL4, DKC1, PDK2, DAD1, GSDMA, TRPS1, JAG2, CTBP1, KIT, KCTD8, SELENOO, PODXL, MTPN, RAB32, NSA2, INTS12, N4BP2, COL4A3, RPL14, PPRC1, COA6, MDGA2, GRN, VMP1, ASB6, NPC1, MYSM1, IGSF5, GLIS2, ATP6V0C, PEX13, TELO2, IQCB1, PCBP3, PDE7A, RGS8, CILK1, LAMB3, NOB1, MYO15A, RPRD2, MCM2, AP1AR, JAGN1, MMS19, GRHPR, ITPK1, AOC3, SPRY3, EVL, WASHC1, FXN, RAB30, SMARCB1, DNAH9, NFKB2, MKLN1, MUL1, CDK1, NRN1L, KDM2B, TAF1C, COMT, TRIM2, COA8, P2RX1, SLC44A2, MAPK3, RBM38, UBE2K, UTP6, LLPH, FIG4, HSF2, NKRF, DPYD, RBMS3, STX6, DNAL4, DMD, TEX10, LDB2, HSD17B10, CRADD, RGS12, SVBP, PEX7, ITPA, ACSL3, HIC1, MYH4, TBX18, HGS, STK26, CLCN7, THSD1, SLC25A28, BSDC1, MCM8, TRAF3, TRIM7, CREG1, IFT56, GGH, PIGB, AMOT, CDAN1, ZFYVE28, PRR33, FRZB, CR1, PLB1, MAST2, SGSM3, TNFAIP6, IRF3, SGSM2, MTCL1, NEFH, ALCAM, LASP1, TC2N, LENG1, ANXA4, SMYD5, RAB44, SRPK1, DGAT2, CFAP251, CILP2, VPS41, UNK, GNPNAT1, RAD1, GLRX3, GPX1, PLCL1, HACD1, AGRN, GPR75, MDM4, GCDH, KIF11, CASP6, ECEL1, PIGG, NOC2L, AS3MT, JADE3, RBM8A, RERGL, TPBGL, IRAK2, NIPA2, RMDN3, HMGB3, ZZZ3, DCUN1D5, GSTT1, EIF3H, ATF2, GALM, CHPF2, NRCAM, PRR12, BAX, APLP2, RAB7A, CRTC1, GATC, CYGB, TANC2, DDX23, AACS, GPAT3, SUCO, LRRK1, RASGRP3, SMAD7, SCN2A, SLC30A10, POLR1C, IQCE, RBBP5, NBN, NUAK1, NUP35, WDR75, KCNK3, ERF, RXRA, RBFA, WDR91, EPHA7, FMO1, RIMS2, TTLL7, EFNA3, TGFB2, DDX55, LCMT2, RAB1A, JPH2, ASB10, SLC30A5, RWDD4, FITM2, BANP, KCNS3, RNH1, CEP63, BRD9, SPSB1, TERT, WWP1, PLK1, LRRN2, OPN4, SSBP3, GNPTG, DECR1, FANCF, RWDD3, NSUN4, ADAT2, CDCP2, APEH, SNX27, SNN, GPT, FBXL7, MTFR2
Column: pgen.1009270.s015.xlsx-Pa_mo_L_VS_On_ta-Gene_name

Paper: PMC7793309 (part 2 of 3)
